Paper: PMC8632388
Source: Rummagene, which extracts columns of genes from supplementary tables. Genes are given as human symbols even where the study used another organism, and not in the table's order.

Column: JIR2021-3928323.nxml--Unnamed_0
Caption: caspase-1 deficiency upregulated 4 (5.9%) and downregulated 6 (8.8%) TI enzymes upregulated in NASH/NAFLD (**Table 4(c)**PathwaysGlycolysisPFKFB3ALDOAFBP1ADH7PFKFB1PFKFB2HK1HK2HKDC1PDHA1PFKFB4PFKPPGAM1ENO1DLATGALMPANK1PFKLPGM2PKLRALDH1B1ALDH2ALDH3A2ACSS2ADH4GCKSLC2A2ACSS1MevalonateIDI1HMGCS1HMGCRACAT1Acetyl-CoA generationBDH1ACO1ACLY% up% down
Genes (10): ACAT1 ACAT2 HMGCR HMGCS1 HMGCS2 IDI1 IDI2 MVD MVK PMVK

Column: JIR2021-3928323.nxml--GEO_ID
Genes (26): CCL17 CCL2 CCL20 CCL3 CCL4 CCL5 CCL8 CKLF CSF1 CX3CL1 CXCL10 CXCL12 CXCL14 CXCL16 CXCL5 EDN1 IL27 LTB NAMPT PF4 SPP1 TIMP1 TNF TNFSF10 TSLP WNT5A

Column: JIR2021-3928323.nxml--Canonical_inflammasome_pathway_regulators_upregulated_in_NASH
Genes (8): ANTXR2 CTSB CYBA NAMPT PRKCD PYCARD RIPK1 TXN2

Column: JIR2021-3928323.nxml--Trained_immunity
Genes (35): ACAT1 ACLY ACO1 ACSS1 ACSS2 ADH4 ADH7 ALDH1B1 ALDH2 ALDH3A2 ALDOA BDH1 DLAT ENO1 FBP1 GALM GCK HK1 HK2 HKDC1 HMGCR HMGCS1 IDI1 PANK1 PDHA1 PFKFB1 PFKFB2 PFKFB3 PFKFB4 PFKL PFKP PGAM1 PGM2 PKLR SLC2A2
